Paper: PMC13596714
Gene lists read by software from the paper's tables and supplementary files (Rummagene). Names were converted to human gene symbols, whatever the organism studied; row order is not kept.

Column: jciinsight-11-200389-s007.xlsx-Fig_1F-Downstream_factor_gene_expression_in_neighbors_of_LIF_cells_vs_non-neighbors
Genes (25): AKT1 AKT2 AKT3 BRAF HRAS IL6ST JAK1 JAK2 KRAS LIFR MAP2K1 MAPK1 MAPK3 MTOR NRAS PTPN11 RAF1 SOCS1 SOCS2 SOCS3 STAT1 STAT3 STAT5A STAT5B TYK2
